Paper: PMC3688772
Gene lists read by software from the paper's tables and supplementary files (Rummagene). Names were converted to human gene symbols, whatever the organism studied; row order is not kept.

Column: pone.0066411.s001.doc-0-Gene
Caption: SNPs mentioned and progression free survival (PFS) of NHL cases in a Chinese population. **Table S1**  The information of six SNPs. (DOC)  Click here for additional data file
Genes (6): IL10, LEP, LEPR, LTA, TNF, TNFAIP8
